Source: Rummagene, which extracts columns of genes from supplementary tables. Genes are given as human symbols even where the study used another organism, and not in the table's order.

Genes (5): IL17B, IL17C, IL17D, IL17F, IL22RA1
Column: 13075_2022_2977_MOESM1_ESM.docx-0-Gene
Caption: of pulmonary fibrosis. The mRNA level of IL-17A increased after bleomycin administration, especially in IL-**2**  Additional file 1: Table S1. Sequence of primers used in the study. Figure S1. Lung tissues were collected at day 7 post bleomycin administration. qPCR was used to detect mRNA level of IL-22RA1 in lung tissues (n = 6). GAPDH was used as a normalization gene. Data represent fold changes relative to normal control. Figure S2. In the bleomycin-induced pulmonary fibrosis model, lung tissues were collected at day 7 and day 21. qPCR was used to detect mRNA (n = 6) levels of IL-17 subtypes. Data are mean ± SEM, compared using one-way ANOVA test. *, P < 0.05. Figure S3. NIH/3T3 cells and MLFs were cultured with or without the IL-17A siRNAs. Western blotting was used to detect protein level of IL-17A (n = 3). Relative intensity of each band was normalized to GAPDH protein. The relevant gels and blots were cropped. Data are mean ± SEM, compared using t-test. *, P < 0.05

Paper: PMC9789559
